Gene lists read by software from the paper's tables and supplementary files (Rummagene). Names were converted to human gene symbols, whatever the organism studied; row order is not kept.

Genes (2335): A2ML1, A4GALT, AAAS, AAMDC, AARS2, AARSD1, AASDH, ABAT, ABCA10, ABCA2, ABCA3, ABCA7, ABCC11, ABCC4, ABCC5, ABCC6, ABCD4, ABHD1, ABHD10, ABHD11, ABHD14A, ABHD17A, ABT1, ABTB3, ACACA, ACACB, ACAD9, ACADS, ACAN, ACAT2, ACIN1, ACO2, ACP2, ACSF3, ACSL1, ACTL7A, ACTL7B, ACTL8, ACTMAP, ACTN1, ACTRT2, ACVR1, ADA2, ADAM11, ADAM15, ADAMTS13, ADAMTS17, ADAMTS2, ADAMTS7, ADAMTS8, ADAMTSL1, ADAMTSL3, ADARB1, ADARB2, ADCK2, ADCK5, ADCY10, ADCY6, ADCY7, ADCY9, ADGRA1, ADGRB1, ADGRB2, ADGRD1, ADGRE1, ADGRF3, ADGRG1, ADGRG4, ADGRG5, ADGRV1, ADNP2, ADRB2, ADRM1, ADSS1, AEN, AFP, AGAP2, AGFG2, AGMAT, AGPAT5, AGRN, AGT, AGXT, AHDC1, AHNAK2, AIF1L, AIP, AJAP1, AJUBA, AKAP11, AKAP12, AKAP13, AKAP5, AKAP6, AKNA, AKR1C3, ALDH16A1, ALDH3A1, ALDH3B2, ALDH4A1, ALOX15B, ALPK2, ALPK3, ALPL, ALPP, ALS2CL, ALX4, AMACR, AMER3, AMH, AMPD2, AMT, AMZ1, ANAPC2, ANGEL2, ANK2, ANKK1, ANKLE1, ANKLE2, ANKMY1, ANKRD12, ANKRD18B, ANKRD24, ANKRD27, ANKRD30B, ANKRD33, ANKRD35, ANKRD52, ANKRD53, ANKRD6, ANKRD62, ANKS3, ANLN, ANO1, ANO7, ANO8, ANO9, ANXA9, APBA3, APBB3, APC, APIP, APOBEC3H, APOBR, APOC3, APOL1, APOL5, AQP12B, AQP7, ARAP1, ARAP3, ARC, ARFGAP2, ARFGAP3, ARFRP1, ARHGAP17, ARHGAP23, ARHGAP24, ARHGAP26, ARHGAP30, ARHGAP39, ARHGAP45, ARHGEF10, ARHGEF15, ARHGEF16, ARHGEF19, ARHGEF26, ARHGEF3, ARHGEF37, ARID3A, ARID3B, ARL10, ARL16, ARL2, ARL5C, ARMC5, ARPC1B, ARSD, ARSH, ARSL, ART1, ART5, ARVCF, ASAP2, ASB2, ASB6, ASNSD1, ASPRV1, ASTL, ASTN1, ASTN2, ATF5, ATF7IP, ATG2B, ATMIN, ATOH1, ATOSB, ATP12A, ATP13A2, ATP2A3, ATP2B1, ATP2B2, ATP2B3, ATP2C2, ATP6V0A2, ATP6V0B, ATP6V1B1, ATP7B, ATP8B2, ATXN1L, AVPI1, AXIN1, AXL, B3GLCT, B3GNT4, B3GNT8, B4GALNT2, B4GALNT4, B4GALT3, BABAM1, BAIAP3, BAK1, BANP, BBS2, BBS4, BCAM, BCL11A, BCL2A1, BCL2L13, BCL2L15, BCOR, BCR, BDP1, BEGAIN, BEND5, BEST1, BGN, BHLHE40, BICRA, BIRC5, BIRC7, BLK, BLNK, BOC, BPI, BPIFB4, BRAT1, BRCA2, BRDT, BRICD5, BSG, BSN, BSND, BTBD8, BUB1B, C10orf71, C11orf42, C11orf68, C12orf43, C12orf60, C16orf46, C17orf107, C17orf58, C19orf53, C19orf73, C1QA, C1QC, C1QTNF5, C1orf159, C1orf174, C21orf58, C2CD2, C3, C3orf18, C4orf33, C4orf50, C5AR1, C5orf47, C7orf57, C8G, C8orf48, C9orf50, CA14, CA6, CABLES2, CACNA1A, CACNA1B, CACNA1C, CACNA1D, CACNA1E, CACNA1G, CACNA1H, CACNA1I, CACNA1S, CACNB3, CADM3, CALCA, CALML5, CAMK2B, CAMTA1, CAND2, CAPN10, CAPN14, CAPN15, CARD10, CARD9, CASKIN2, CASP10, CASP9, CASQ2, CASZ1, CATSPER1, CBR1, CBR3, CBX8, CCDC102A, CCDC106, CCDC107, CCDC110, CCDC116, CCDC124, CCDC136, CCDC137, CCDC154, CCDC157, CCDC17, CCDC170, CCDC18, CCDC183, CCDC3, CCDC30, CCDC33, CCDC40, CCDC51, CCDC57, CCDC6, CCDC61, CCDC63, CCDC66, CCDC88B, CCDC88C, CCDC9, CCL25, CCM2, CCN2, CCNT2, CCP110, CCT5, CCT6B, CCT8L2, CD151, CD27, CD276, CD300E, CD300LG, CD33, CD6, CD82, CD8B, CD93, CDC123, CDC27, CDC42BPG, CDC42EP1, CDCP1, CDCP2, CDH15, CDH24, CDH3, CDH4, CDH6, CDHR1, CDHR2, CDHR4, CDHR5, CDK13, CDK18, CDK5RAP1, CDPF1, CDT1, CEACAM18, CELA3A, CELF4, CELSR1, CELSR2, CEMIP, CENPF, CEP126, CEP164, CEP170B, CEP250, CEP295, CEP350, CEP55, CEP72, CEP78, CERCAM, CERS3, CERS4, CFAP157, CFAP46, CFAP69, CFTR, CHAF1A, CHAT, CHCHD10, CHD1, CHDH, CHERP, CHGA, CHGB, CHID1, CHPF, CHRNB1, CHRNE, CHST12, CIBAR2, CIC, CIDEA, CIDEC, CIITA, CILP, CILP2, CIMIP2C, CIMIP6, CINP, CITED1, CKAP2, CKB, CKM, CLCN7, CLDN7, CLEC10A, CLEC3B, CLEC4A, CLIP2, CLMP, CLPTM1, CMKLR2, CNNM1, CNNM2, CNOT12, CNOT6, CNPPD1, CNR2, CNTRL, CNTROB, COASY, COL15A1, COL17A1, COL18A1, COL1A1, COL20A1, COL26A1, COL27A1, COL2A1, COL4A2, COL5A3, COL6A2, COL6A3, COL6A5, COL7A1, COL9A3, COMT, COPS7A, COQ5, CORO1A, CPA4, CPAMD8, CPEB1, CPEB3, CPPED1, CPSF4, CPSF7, CPXM2, CRACD, CRB2, CRB3, CRISPLD2, CRNKL1, CROCC, CRTAM, CRTC3, CRY2, CRYBB3, CRYBG3, CRYGB, CRYGD, CSF2RB, CSF3, CSPG4, CSRNP1, CST3, CSTPP1, CTBP2, CTC1, CTDSP1, CTSH, CTU2, CUEDC1, CUX1, CUX2, CWH43, CXCL16, CXXC1, CXorf58, CYBA, CYBC1, CYBRD1, CYP11B2, CYP20A1, CYP2A6, CYP2D6, CYP2D7, CYP2J2, CYP4V2, CYSLTR1, CYTH3, DAAM1, DACT2, DAG1, DAW1, DCANP1, DCHS2, DCPS, DCSTAMP, DDB2, DDI1, DDX51, DDX56, DDX60L, DEF6, DENND1C, DENND2A, DENND2B, DENND3, DENND4C, DEPDC5, DEPTOR, DEUP1, DFFB, DGCR6, DGCR6L, DGKA, DGLUCY, DHCR7, DHX34, DHX37, DHX57, DIDO1, DIP2C, DKC1, DLC1, DLG5, DLGAP2, DLK1, DLX2, DMAC2, DMGDH, DMKN, DMRTB1, DMXL2, DNAAF1, DNAAF4, DNAAF5, DNAH11, DNAH12, DNAH14, DNAH17, DNAH2, DNAH3, DNAI2, DNAJA1, DNAJB5, DNAJC6, DNASE1L1, DNHD1, DNM1, DNMT1, DNPEP, DOCK1, DOCK5, DOCK6, DOP1B, DPP7, DPYSL4, DRAXIN, DRC2, DRC4, DRC7, DRD3, DSEL, DSG4, DSP, DSPP, DST, DTL, DTX3L, DUS1L, DUSP5, DVL1, DYDC2, DYNC2I1, DYNC2I2, DYSF, EARS2, EBF2, EBLN2, ECE2, ECHDC3, EDA2R, EDAR, EDDM3A, EDN1, EEF1D, EEF2KMT, EEIG1, EFCAB13, EFCC1, EFEMP2, EFR3B, EHBP1L1, EHD1, EHD2, EIF1AX, EIF2AK4, EIF3G, EIF4G1, ELAPOR1, ELAVL3, ELF3, ELFN2, ELOA, ELSPBP1, EMILIN2, EN2, ENOSF1, ENPP3, ENPP7, ENTPD8, ENTR1, ENTREP2, EP400, EPB41L1, EPB41L4B, EPCAM, EPHA1, EPHA10, EPHA2, EPHB4, EPN3, EPPK1, EPX, ERCC5, ERN1, ESPL1, ESYT2, ETAA1, ETFB, ETV7, EVC, EVI5L, EVPL, EXD1, EXD3, EXOC3, EXOC3L1, EXOC4, EXOSC2, F10, F2RL1, FAAP100, FAAP24, FAH, FAM131C, FAM13B, FAM149A, FAM161B, FAM167A, FAM170B, FAM180B, FAM181A, FAM186B, FAM187B, FAM193B, FAM20A, FANCE, FASN, FAT2, FAT3, FAT4, FBLIM1, FBLN2, FBN3, FBRSL1, FBXO16, FBXO17, FBXO25, FBXO39, FBXO44, FCGBP, FCHO1, FCHSD1, FCMR, FCRLA, FCRLB, FERMT1, FES, FFAR1, FGD2, FGD5, FGF18, FGF21, FGFBP2, FGFR3, FGFR4, FHAD1, FHOD3, FIRRM, FKTN, FLRT1, FLT3LG, FLT4, FLYWCH1, FMN2, FN3K, FNDC1, FNDC11, FNDC8, FOXA1, FOXB1, FOXD4, FOXM1, FOXRED2, FREM2, FREM3, FRMD1, FRRS1, FRS2, FSIP2, FUT2, FUT3, FUT7, FZD5, GAA, GABRD, GAK, GAL3ST3, GALNT17, GALNT18, GALNT8, GALNT9, GALR1, GAREM2, GARIN1A, GARIN4, GARIN5B, GARRE1, GASK1A, GATA2, GATA5, GATD1, GATD3, GBF1, GBX1, GCDH, GCN1, GDF15, GDPD5, GEMIN4, GEMIN5, GFER, GFM1, GGA2, GGCT, GGT6, GHSR, GIGYF1, GIMAP2, GIMAP6, GIPR, GJA4, GJB7, GJD2, GLB1L3, GLE1, GLI1, GLI2, GLI3, GLIS1, GLIS2, GLTPD2, GLYR1, GMEB2, GMPPA, GNB3, GNG11, GNG8, GNLY, GOLGA4, GOLGA5, GOSR2, GOT2, GP1BA, GP6, GPATCH1, GPC1, GPER1, GPLD1, GPNMB, GPR101, GPR108, GPR142, GPR146, GPR148, GPR153, GPR162, GPR173, GPR174, GPR19, GPR20, GPR35, GPR37, GPR85, GPRIN2, GPS1, GPSM1, GRAMD4, GREB1, GREB1L, GRIK4, GRIN3B, GRK4, GRM6, GRWD1, GSAP, GSDMA, GSE1, GSTZ1, GTPBP2, GTPBP3, GUCA1B, GUCY2D, GUK1, GYG2, GZMA, H6PD, HABP2, HACL2, HAGH, HAP1, HAPLN3, HAPLN4, HAS3, HCFC1, HCN4, HDAC10, HECW1, HEG1, HELB, HEMK2, HEXA, HHAT, HHATL, HHIPL2, HIBCH, HID1, HIF3A, HINFP, HIP1R, HIVEP3, HK1, HK3, HLA-B, HLA-DQB1, HMBS, HMGCL, HMGN4, HMMR, HNF1A, HOXA7, HOXA9, HOXB3, HOXD12, HPS1, HRH1, HS3ST1, HS3ST6, HSBP1L1, HSD3B7, HSP90AB1, HSPB7, HSPG2, HTR1A, HYKK, IBTK, ICAM1, ICAM3, ICE1, ICOSLG, IDI2, IFIT2, IFNK, IFNL2, IFT54, IFT74, IGDCC3, IGDCC4, IGFBP2, IGFN1, IGSF1, IGSF5, IGSF9B, IHH, IHO1, IKBKE, IL10RA, IL16, IL17RE, IL1RN, IL4R, INCENP, INF2, INMT, INPP5A, INPP5E, INPP5J, INS-IGF2, INSL4, INSYN1, INTS1, INTS11, INTS15, INTS6L, INVS, IPO7, IQCN, IQGAP2, IQSEC1, IRAG1, IRAK1, IRAK2, IRF2BP1, IRF7, ISG15, ISG20, ISL1, ITGA11, ITGA4, ITGA9, ITGAX, ITGB2, ITIH5, ITM2C, ITPR3, ITPRID1, ITPRIPL1, IYD, IZUMO2, JADE2, JAG1, JAG2, JAKMIP3, JARID2, JMJD4, JMJD7-PLA2G4B, JSRP1, KANK1, KANK3, KANK4, KATNAL2, KATNB1, KATNIP, KCNE4, KCNF1, KCNG1, KCNG4, KCNH3, KCNJ12, KCNJ2, KCNK15, KCNK6, KCNN3, KCNV2, KCTD20, KDELR2, KDF1, KDM2B, KDM4B, KDM5B, KEAP1, KHDRBS2, KHK, KIAA1328, KIAA1614, KIAA1671, KIAA1755, KIF17, KIF19, KIF1A, KIF20B, KIF22, KIF25, KIF26A, KIF2C, KIF7, KIFBP, KIFC2, KLF16, KLF17, KLHDC7A, KLHL17, KLHL25, KLHL30, KLHL33, KLHL40, KLHL7, KLK10, KLK14, KLK7, KLK9, KNDC1, KNL1, KPTN, KRABD3, KREMEN1, KRI1, KRT12, KRT2, KRT35, KRT36, KRT38, KRT5, KRT83, KRT84, KRTAP1-4, KRTAP5-10, KRTAP5-4, KSR1, KXD1, KY, KYNU, L1TD1, LAMA2, LAMA5, LAMB3, LAMB4, LAMC3, LAMP5, LAMTOR5, LARGE1, LARP6, LATS2, LBX2, LCN12, LCN15, LCN8, LDLR, LDLRAP1, LENG9, LEPROTL1, LGI4, LGMN, LGR6, LHB, LIAT1, LIG1, LILRA4, LIMD1, LINS1, LITAF, LMAN1L, LMBR1, LMF1, LMF2, LMNA, LMNTD2, LMO2, LMO7, LMTK1, LMX1B, LOC102724197, LONP1, LOXL2, LPAR2, LRFN4, LRG1, LRIT2, LRP1, LRP2, LRP3, LRP5, LRPAP1, LRR1, LRRC27, LRRC43, LRRC46, LRRC52, LRRC56, LRRC75A, LRRC8E, LRRIQ4, LRRN2, LRRN4, LRTM3, LSG1, LSM3, LSP1, LSR, LTBP4, LTF, LTK, LXN, LY6D, LY9, LY96, LYPD2, LYPD5, MAB21L4, MACF1, MAD1L1, MAD2L1BP, MADCAM1, MAF1, MAG, MAGEA10, MAGEA11, MAGEC3, MAGEF1, MAGIX, MAMDC4, MAML1, MAML2, MAML3, MAMLD1, MAN1A1, MAN1B1, MAN2B2, MAP10, MAP1A, MAP1B, MAP2K2, MAP3K11, MAP3K19, MAP3K4, MAP3K6, MAPK11, MAPK15, MAPK8IP3, MAPKBP1, MARCHF2, MARCHF4, MARCHF7, MARVELD3, MAST3, MAT1A, MATCAP1, MBD3L1, MBOAT1, MBTPS1, MC1R, MCC, MCM3AP, MCM5, MCM7, MCOLN2, MCRS1, MDGA1, MDN1, MEAK7, MED12, MED16, MED9, MEFV, MEGF11, MEGF6, MELK, MEN1, MEP1A, MEPCE, METTL22, MEX3C, MFHAS1, MFSD6L, MGAT1, MGAT5B, MGME1, MIA2, MIA3, MIB2, MIDEAS, MIEF2, MINAR1, MINDY1, MINK1, MLC1, MLKL, MLST8, MMP19, MMP27, MMP9, MMS19, MOB3C, MOCOS, MOCS3, MON1A, MPHOSPH10, MPHOSPH8, MPND, MPP2, MPP3, MPPE1, MPPED1, MRC2, MROH6, MRPL23, MRPL28, MRPL9, MRPS10, MRPS9, MS4A15, MS4A6A, MSANTD3, MST1, MST1R, MT4, MTCL1, MTG2, MTHFD1, MTNAP1, MTOR, MTR, MTRR, MTX1, MUC2, MUC20, MUC4, MUC5B, MUC6, MUS81, MVD, MYBPC2, MYCBPAP, MYH13, MYH14, MYH3, MYH7, MYH7B, MYH9, MYLK2, MYMK, MYO16, MYO18A, MYO18B, MYO1C, MYO7B, MYO9B, MYOM2, MYOM3, MYOZ3, MYPN, MYRF, MYRIP, MYT1L, NAA38, NAA60, NACAD, NAGA, NAGLU, NAGPA, NAPRT, NARF, NASP, NAT2, NAV2, NAXE, NBEAL2, NCAN, NCAPD2, NCOR2, NCR1, NDUFA11, NDUFB7, NEB, NECAB3, NECTIN1, NEUROG2, NFATC1, NFKB2, NHERF4, NIBAN1, NIBAN2, NIBAN3, NID2, NISCH, NKAIN4, NKTR, NLGN2, NLRC4, NLRC5, NLRP12, NLRP13, NLRP3, NLRP4, NLRP5, NLRP6, NLRP7, NLRP8, NLRP9, NLRX1, NMRAL1, NMT1, NOC2L, NOD1, NOD2, NOLC1, NOP14, NOP53, NOP56, NOS2, NOTCH3, NPAS2, NPC1, NPC1L1, NPHP4, NPHS1, NPHS2, NPTX1, NQO2, NR1H3, NR1I2, NRCAM, NRK, NRP2, NSD1, NSRP1, NSUN4, NTN1, NTRK2, NUAK2, NUB1, NUBP2, NUDCD3, NUDT12, NUDT16, NUDT22, NUMA1, NUP153, NUP155, NUP160, NUP188, NUP210, NUP214, NUP43, NWD1, NYAP1, OAS1, OASL, OBSCN, OBSL1, OCA2, ODF2, ODF4, OGDH, OGFOD2, OLFM1, OLFM2, OPLAH, OPN1LW, OPN4, OPTN, OR10A6, OR10G3, OR10X1, OR11L1, OR13G1, OR13H1, OR1B1, OR1C1, OR1I1, OR1L8, OR1M1, OR2AE1, OR2B11, OR2C1, OR2D2, OR2K2, OR2Y1, OR4A5, OR4C11, OR4C16, OR4K1, OR4K2, OR4X1, OR51B2, OR51B5, OR51F1, OR51I1, OR51Q1, OR51V1, OR52B4, OR52E2, OR52R1, OR5AS1, OR5B17, OR5B2, OR5H14, OR5I1, OR5M10, OR5M3, OR6C70, OR6K6, OR6S1, OR7A17, OR7G3, OR8B4, OR8D1, ORAI1, OSBPL11, OSCAR, OTOGL, OTOP1, OTOP3, OTUD6B, OVGP1, OXA1L, OXER1, P2RX2, P2RY2, P2RY4, PADI4, PAG1, PAIP2B, PALD1, PALM, PALMD, PAPLN, PAQR6, PAQR9, PARD3, PARP10, PARP4, PARVA, PARVG, PASD1, PASK, PATZ1, PAX2, PAXIP1, PBXIP1, PCBP3, PCDH1, PCDH12, PCDHAC1, PCDHB8, PCDHGA8, PCDHGB4, PCDHGC3, PCK2, PCNT, PCNX1, PCNX3, PCSK6, PCSK7, PCSK9, PCTP, PDCD1, PDE2A, PDE6A, PDE6C, PDE9A, PDGFA, PDHA1, PDIA2, PDK2, PDLIM2, PDLIM4, PDLIM7, PDZD2, PDZRN4, PEAR1, PELO, PEMT, PER1, PEX10, PEX11G, PFAS, PFKP, PGAM5, PGAP2, PGAP6, PGBD3, PGLS, PGLYRP2, PGM5, PHACTR4, PHC1, PHETA2, PHF19, PHKG1, PHRF1, PHTF2, PHYHIP, PI4KB, PIAS4, PIDD1, PIEZO1, PIEZO2, PIGB, PIGC, PIGF, PIGR, PIH1D1, PIK3CD, PIK3R2, PIKFYVE, PILRB, PIM1, PIM3, PIP4K2B, PITPNM1, PITRM1, PKD1, PKD1L2, PKMYT1, PKNOX1, PKP3, PLA2G4A, PLA2G4D, PLA2G6, PLAT, PLCB3, PLCD3, PLEC, PLEKHG1, PLEKHG2, PLEKHG6, PLEKHH1, PLEKHH2, PLEKHN1, PLIN1, PLIN3, PLIN4, PLOD2, PLPP7, PLSCR3, PLXNA1, PLXNB1, PLXNB2, PLXNB3, PLXNC1, PLXND1, PMF1, PML, PMS2, PNMA8A, PNO1, PNPLA2, PNPLA5, PNPLA7, PODN, POLD1, POLE, POLH, POLR2E, POLR3B, POLRMT, POR, PPAN-P2RY11, PPFIA3, PPL, PPM1M, PPP1R14B, PPP1R21, PPP1R26, PPP1R36, PPP1R3A, PPP1R3G, PPP6C, PPP6R2, PPRC1, PRAME, PRCC, PRDM8, PRELP, PRF1, PRICKLE4, PRKAR1B, PRKCB, PRKCG, PRKRIP1, PRMT2, PRMT2IP, PRNP, PROC, PRODH, PROZ, PRPF8, PRPH2, PRR23A, PRR5, PRR5L, PRRC2B, PRRG2, PRRT2, PRSS36, PRSS38, PRSS57, PRUNE2, PRX, PSAPL1, PSEN2, PSMA4, PSMC6, PSMD13, PSMD5, PSMD8, PSPH, PTCH2, PTDSS2, PTGDS, PTGES2, PTK2B, PTPN12, PTPN21, PTPN23, PTPN5, PTPRF, PTPRN2, PTPRU, PTX4, PUDP, PUM1, PVRIG, PWWP2B, PXDNL, PXYLP1, PYROXD1, PYY, QSOX1, R3HCC1, R3HCC1L, RAB11FIP3, RAB38, RAB3IL1, RABEP1, RABL6, RAD21L1, RAD50, RADIL, RAI1, RAMP1, RAPGEF1, RAPGEF3, RAPSN, RASA3, RASGRP2, RASL12, RASSF1, RASSF4, RASSF7, RAVER1, RBBP6, RBM15, RBM19, RBM20, RBM27, RBM33, RBM34, RBM47, RBMS2, RBMXL3, RCBTB1, RECK, RECQL5, REM1, REP15, RERE, RET, RFWD3, RFX5, RGL3, RGMA, RGS3, RHBDF2, RHBDL2, RHO, RHOD, RHOT2, RHPN2, RIBC2, RIC8A, RIF1, RILPL1, RIN3, RIPK4, RIPOR3, RIT1, RMI1, RNF123, RNF213, RNF40, RNH1, ROBO3, ROR1, RP1L1, RPA1, RPGRIP1, RPH3AL, RPP38, RPS16, RPS2, RPS20, RPS25, RPS26, RPS4X, RPS5, RPS6, RPS6KA1, RPS6KA2, RPTOR, RRAS, RRBP1, RREB1, RRM1, RRP12, RRP36, RRP7A, RSAD1, RTL1, RTL5, RTL8B, RTP1, RTP4, RUFY1, RUFY4, RUVBL2, RXFP4, RYR1, S100Z, SACK1H, SALL2, SALL4, SAMD15, SARDH, SARM1, SART1, SAXO4, SAXO5, SBF1, SBK2, SBNO2, SBSPON, SCAI, SCAMP4, SCAP, SCARF1, SCN10A, SCN5A, SCNN1B, SCNN1G, SCRIB, SCRN2, SCUBE2, SDCCAG8, SDHA, SDK1, SDK2, SDR39U1, SEC14L4, SEC14L5, SEC14L6, SEC16A, SEMA4B, SEMA6C, SERPINA7, SERPINB2, SERPINB8, SERPINB9, SERPINF1, SERTAD3, SETD1B, SETDB2, SF3B2, SFI1, SFRP2, SFXN4, SGO2, SH2B1, SH2D2A, SH2D3C, SH2D7, SH3BP2, SH3BP4, SH3GLB2, SH3RF2, SH3TC1, SH3TC2, SHD, SHISAL1, SHKBP1, SHMT1, SHROOM3, SIGIRR, SIGLEC11, SIGLEC16, SIM2, SIRAL2, SIRT7, SIX5, SIX6, SKIL, SLC12A7, SLC12A8, SLC13A3, SLC15A3, SLC15A4, SLC16A13, SLC16A3, SLC16A5, SLC16A8, SLC17A9, SLC18A3, SLC19A1, SLC1A7, SLC22A12, SLC22A16, SLC22A23, SLC22A7, SLC24A4, SLC25A10, SLC25A19, SLC26A1, SLC27A4, SLC28A1, SLC2A1, SLC2A14, SLC2A4, SLC2A4RG, SLC2A8, SLC30A9, SLC34A1, SLC34A3, SLC35C1, SLC35G6, SLC38A12, SLC39A12, SLC39A13, SLC39A4, SLC41A3, SLC45A4, SLC46A2, SLC4A2, SLC4A3, SLC52A3, SLC5A11, SLC5A6, SLC6A8, SLC7A10, SLC7A3, SLC7A7, SLCO1C1, SLCO2A1, SLCO2B1, SLCO4A1, SLCO5A1, SLF2, SLIT3, SLK, SLMAP, SMARCA4, SMARCAD1, SMARCAL1, SMC4, SMCR8, SMG6, SMG8, SMOX, SMTN, SMTNL1, SMTNL2, SMYD4, SNAI1, SNAI3, SNAPC4, SNED1, SNN, SNRPD3, SNX19, SNX29, SNX8, SOCS5, SOCS6, SOHLH1, SOWAHA, SOX21, SOX8, SOX9, SP2, SPAG1, SPATA13, SPATA2, SPATA20, SPATA31E1, SPATA33, SPATC1, SPECC1, SPECC1L, SPEG, SPG7, SPHK2, SPMIP8, SPOCD1, SPOUT1, SPRYD4, SPTA1, SPTAN1, SPTB, SPTBN4, SPTBN5, SQSTM1, SRA1, SRARP, SRPK1, SRRM2, SRRT, SRSF2, SRSF9, SSC5D, SSH1, SSTR5, ST14, ST8SIA4, STAB1, STAB2, STAP2, STARD13, STARD8, STEEP1, STK10, STKLD1, STPG3, STXBP2, SULT2B1, SUMF1, SUN1, SUPT5H, SUPT6H, SUPT7L, SVEP1, SVIL, SWAP70, SYK, SYNE1, SYNE2, SYNE3, SYNE4, SYNGR4, SYNJ2, SYNM, SYT15, SYT3, SYT8, SYTL1, SYTL3, SYVN1, TACC2, TACC3, TAF1C, TAF3, TAF4B, TAGLN, TAL1, TAMM41, TANC1, TAOK1, TAPBPL, TAS1R2, TAS2R42, TASL, TASOR2, TBC1D1, TBC1D16, TBC1D4, TBC1D8, TBCC, TBCD, TBL3, TBX4, TBX6, TBXA2R, TCAP, TCF20, TCF25, TECPR1, TECTA, TEDC1, TEKT3, TEKTIP1, TELO2, TENM2, TES, TESK1, TET1, TEX261, TFB1M, TFEB, TFR2, TGFBR3, TGFBRAP1, TGM5, TGM6, TGS1, TH, THAP4, THEMIS2, THRAP3, THSD7B, THUMPD3, TIAM2, TIMELESS, TIRAP, TJAP1, TJP2, TJP3, TK1, TKFC, TLE5, TLE6, TLN2, TLR3, TM4SF19, TMA16, TMC3, TMC4, TMC6, TMC8, TMCC2, TMCO4, TMCO6, TMED10, TMED2, TMED4, TMEM101, TMEM108, TMEM119, TMEM132A, TMEM132D, TMEM143, TMEM177, TMEM181, TMEM184A, TMEM198, TMEM201, TMEM25, TMEM270, TMEM38B, TMEM44, TMEM61, TMEM86B, TMEM9, TMEM91, TMEM94, TMIGD2, TMPRSS13, TMPRSS3, TMPRSS5, TMPRSS6, TMPRSS9, TMUB2, TNFRSF11A, TNFRSF13B, TNFRSF19, TNFRSF1A, TNFRSF1B, TNFRSF6B, TNFSF12, TNFSF14, TNIP2, TNK1, TNKS, TNN, TNRC18, TOB1, TOGARAM2, TONSL, TOP1MT, TOP6BL, TOPORS, TOR2A, TOR3A, TP53, TP53BP1, TP73, TPCN2, TPD52L3, TPO, TPPP, TPSG1, TRAF7, TRAFD1, TRAK1, TRAP1, TRAPPC12, TRARG1, TRDN, TREX1, TRIM17, TRIM22, TRIM3, TRIM34, TRIM51, TRIM66, TRIM69, TRIM72, TRIO, TRIOBP, TRIP10, TRIT1, TRMO, TRMT61A, TRNAU1AP, TRPC6, TRPM4, TRPM5, TRRAP, TSC2, TSC22D1, TSC22D4, TSEN15, TSEN54, TSKU, TSPAN32, TSPYL5, TSSC4, TTC16, TTC39A, TTF2, TTI2, TTLL1, TTLL3, TTLL4, TTLL8, TTN, TTYH2, TUBGCP3, TUBGCP6, TULP1, TULP2, TXNDC11, TXNDC15, TXNRD2, TYK2, TYW2, UAP1L1, UBA2, UBASH3A, UBR4, UBXN6, UCMA, UCN3, UCP2, UFSP1, ULK1, ULK2, ULK3, ULK4, UMODL1, UNC13A, UNC13D, UNKL, UPK3A, UPK3B, UQCC3, URB1, URGCP, USE1, USH1G, USHBP1, USO1, USP10, USP17L2, USP2, USP20, USP26, USP29, USP31, USP44, USP45, USP48, USP49, USP53, USP8, UVSSA, VAC14, VASH2, VASN, VAV2, VCAN, VCF1, VEZT, VMA12, VNN1, VPS18, VPS50, VPS9D1, VSIG8, VTN, VWA3B, VWA5B1, VWF, WDFY4, WDR18, WDR25, WDR36, WDR38, WDR62, WDR73, WDR87, WDR91, WDR93, WHRN, WNK1, WNK2, WNT10B, WRAP73, WWC1, WWP2, XAB2, XAF1, XIRP1, XIRP2, XKR9, XPC, XRCC1, XRCC6, XYLT2, YDJC, YIF1B, ZACN, ZAN, ZBED4, ZBTB38, ZBTB40, ZBTB42, ZBTB46, ZBTB49, ZBTB5, ZBTB7B, ZC3H12D, ZC3H3, ZC3H7B, ZC3HAV1, ZCCHC14, ZFAND5, ZFHX3, ZFP36, ZFP36L2, ZFP41, ZFP62, ZFP91, ZFPM1, ZFTRAF1, ZFYVE16, ZFYVE26, ZFYVE28, ZMYM1, ZNF142, ZNF16, ZNF177, ZNF181, ZNF185, ZNF205, ZNF214, ZNF215, ZNF229, ZNF292, ZNF319, ZNF324, ZNF358, ZNF384, ZNF407, ZNF423, ZNF454, ZNF469, ZNF480, ZNF497, ZNF500, ZNF507, ZNF512B, ZNF530, ZNF534, ZNF536, ZNF543, ZNF567, ZNF57, ZNF574, ZNF579, ZNF598, ZNF606, ZNF607, ZNF623, ZNF627, ZNF628, ZNF639, ZNF646, ZNF667, ZNF668, ZNF681, ZNF687, ZNF695, ZNF697, ZNF7, ZNF707, ZNF71, ZNF74, ZNF770, ZNF777, ZNF778, ZNF804A, ZNF83, ZNF830, ZNF831, ZNF835, ZNF837, ZNF860, ZNF862, ZNF880, ZNHIT2, ZNRF4, ZP3, ZSCAN18, ZSCAN5C, ZXDC, ZZEF1
Column: pone.0101412.s007.xls-Pancreas-Unnamed_3
Caption: at a depth of 20 reads per SNV (all these SNVs are supplied in **file S1**)  Tables containing all tissue-specific SNVs from individual C.(XLS)  Click here for additional data file

Paper: PMC4077829 (part 14 of 15)
